Paper: PMC8390461 (part 3 of 3)
Gene lists read by software from the paper's tables and supplementary files (Rummagene). Names were converted to human gene symbols, whatever the organism studied; row order is not kept.

Column: 41467_2021_25040_MOESM10_ESM.xlsx-S8a_Viral_vs_COVID-ENSEMBL_ID
Caption: performed secondary analyses comparing the differential gene expression in COVID-ARDS without co-infections (n = **8**)  Supplementary Data 8
Genes (1024): ARPC3, THEMIS2, NTN1, SLC12A6, DBNDD1, NR3C1, ETFB, TCF4, EIF5, PLPP3, MIEF2, E2F3, LBHD1, C4B, SEC14L1, ZNF438, WNT7B, IQGAP1, VNN2, FNIP1, SRGAP2C, SPPL2B, ETF1, CFI, MYCBP2, WRN, NEDD4, STK3, TTC23, HSD17B11, WDR72, DLGAP3, APOBEC3D, ARHGAP8, CERS2, ZNF169, LY96, TIFA, USH1C, MMP25, WASHC5, KRT17, C9orf72, EPS8L3, SOX13, CDKN2B, ROM1, FUT8, APC, UBE2S, THBS1, B2M, SOCS3, FCER1G, KIAA0232, SLC25A13, RAB18, DNAAF5, TPT1, SERINC1, TRIM26, FBXL12, LAMP2, ITSN2, ATAT1, STEAP4, POU2AF1, HERC5, BACH1, PNPLA3, RMND5A, FCHO2, CC2D2A, PPP1R1C, FERRY3, SLC2A4RG, HCAR3, SNX7, SIM2, MYLIP, C11orf96, CDK14, RPAIN, PPDPF, C2, LST1, PRPH, RNF144A, KIF5C, ZNF212, ASTN2, TADA2A, OSBPL11, ABHD5, ZC3H11A, TSPAN9, PTEN, DAD1, ITGA9, QTMAN, BAHCC1, VSNL1, MED9, AGRN, NRXN2, TNFSF15, CLUL1, LRRC70, LRP5, LRRTM4, SNAP23, OR7G2, TREM1, DAZAP2, LGALS9C, NMNAT3, UGT2A1, MPL, TACC2, KLK4, PDGFB, ADGRF5, PRKN, GSTO1, GGT1, CXCR4, SLC17A7, NOC2L, C14orf132, WDPCP, BNIP2, YWHAB, MRI1, JAKMIP2, ISLR2, HECTD3, NFATC4, IFI6, LSAMP, MAB21L3, ZNF135, SLC25A40, R3HDM1, LITAF, SLC19A3, CNFN, PRSS51, DRD2, ONECUT1, SBF2, CACHD1, HRK, LSMEM1, HNRNPH2, DTYMK, OR5A1, PLCE1, PHACTR1, DCBLD2, BCL2L14, OR10H1, PHF20L1, CRK, MZB1, RNF24, RASSF2, VWA3B, PAX5, CA13, FGF10, PLEKHH2, TMEM191B, INO80C, SAMD8, PCBP3, KDM5B, DCN, RRAGC, MYCT1, NRBF2, BBS5, EMC4, UBE2O, CARS2, ANKRD9, MEIS2, FCGR2A, MAST1, DGAT2, UNC13A, RP2, CSMD1, TIMCC, SERINC3, LOC128125814, GRM4, MAB21L4, IL20RA, SBNO1, NIBAN1, COMMD4, OBSCN, STXBP5, SYT14, GTPBP3, DSC2, CAB39L, SGK1, FSTL3, CMTM6, LYST, SHISA9, CAPZA1, CIRSR, PIGQ, CFAP20DC, PAX6, PTCH2, SCN2A, AFAP1L2, LIPC, HBB, CREB1, PADI1, NPPC, SEC22B, ICA1L, TMEM39B, ZDHHC20, PSORS1C1, AP1S2, S100PBP, PXDN, TUBB8, HTN3, FGF5, USP9X, PRRT2, OSGIN2, OGG1, P2RY13, PLEKHH3, PTMS, CD58, MRPL22, LONRF3, ZNF334, C1orf159, ZNF124, WDR13, OLAH, MARVELD3, METTL21A, ZFPM2, CHRD, EARS2, SLC38A9, LDB3, MANBA, ACSS1, CD48, NUBP2, CARD16, PFDN1, OR52N1, TELO2, FGF13, HERC6, SHFL, SPAG9, PTPRN, SNX10, ATP6V0E1, PABIR3, ARL17A, TCEANC2, GRAPL, LMTK1, REPS2, ZNF605, ADAP1, NOS1AP, ZP2, PPP1R12C, COL16A1, OSBPL8, ARK2C, COP1, CREBRF, FGD2, IFNAR1, CPEB4, ZBP1, NPC2, YTHDF3, RBCK1, DPY19L4, LOC102725191, PWWP3A, DGKZ, LACTB, KCNJ15, GLIPR2, IL13RA1, PCSK2, IFT46, CNTN5, CTSF, ELAVL3, WDR74, C1QTNF1, HSPA4L, RABGAP1L, UNC93B1, RUFY4, NUCB1, ALOX5AP, RBBP6, OSER1, ZEB2, SLC5A5, ATP6AP2, PYCR2, MED13L, RNF130, RHOT2, DHX9, SLC71A1, APOBEC3B, WDR76, GHITM, TAF7, GOLGA6L4, MUC3A, SRGN, OR5AS1, OR2T12, TXNDC2, SDE2, TTK, CES1, KPNA4, NBPF10, TLR1, CFAP54, DHX16, DYRK1A, LY6E, PATE4, TMEM45A, MAP1LC3B, CYB5R4, AURKC, QPCT, BRD8, CCL15, ZFYVE1, DNM1, TBC1D15, GLB1L2, COLEC12, GNS, COX17, CXCL12, ANGPTL4, TRADD, DCAF17, TRIM11, NOVA2, SGTB, CCDC66, S1PR5, BLACAT1, OR56A4, KRTAP4-16, DEFA1, RYBP, TCTN1, TRPM7, TRPV3, CAPZA2, RLIM, IL15, RAB20, MPDZ, ZNF497, NBPF14, OR5H14, MORC4, SCGB3A2, DOCK11, ASCC1, AFAP1L1, PPP2R5B, MICU1, EML3, CBFA2T3, GDPGP1, XAF1, NIPBL, TMED5, SPC25, NBPF9, SLC67A1, CALB1, FAM241A, CXCL14, RIMBP3C, ISG20, C5orf58, ESRRG, DHTKD1, DOC2B, AKR1C2, MCTP1, IL11, H2AX, MRGPRX3, MT2A, RBFOX1, C2CD4A, MPRIP, ACSM5, KRAS, GABRA1, PODN, CD38, BMAL1, PCM1, AFF3, PTPRC, EPHB6, KLK2, ALOX15B, ARL6IP5, SH2B1, AMDHD1, TANK, RGS22, TCF7L1, ZNF83, IFNGR1, ZNF611, ETS1, ADAD2, ARHGAP33, IRF7, DUOX2, ARFIP1, NRDC, HNRNPH3, AZIN2, ANKHD1, EVI2B, TRPM4, ELMOD1, CDKL1, SPATA25, TBC1D26, OR2AP1, AP1AR, OR10K1, TMPRSS4, CFAP70, TMEM69, MYO3B, EPS8L2, RSPO2, CEACAM7, OR10H5, MAL, ZFAND6, TNS4, ABCA7, CCNJL, TMEM37, VANGL2, TIMM50, ZFYVE16, ZNF547, NSUN4, RAB21, MTMR10, UBE2B, NTRK3, GAD2, NIPA1, SNAPC1, RTKN, TSEN2, PJA2, CPS1, DPP6, MIPOL1, SLCO2A1, TUBGCP4, ULBP3, GABRB3, CDC42EP1, PITX1, SYNGR3, ALG3, HDAC10, SDR39U1, IPMK, TSLIG3C, GSDMB, DET1, TYRO3, MX1, ACTA2, ARHGAP4, ANAPC13, TBC1D8B, MAGI2, RGMA, RUBCN, HES6, COQ2, GPR137, FSD1, MOBP, GLRX5, EFEMP2, AQP7, ISY1-RAB43, LYRM7, ATP10B, MORC3, TMEM8B, ZBTB16, SSBP2, UQCRC2, ADAM9, EDARADD, DNAJC3, POTEI, SCN7A, CCL8, CACUL1, INPP5F, CCRL2, SLC2A1, PEAR1, ZSCAN2, SLAIN2, CD53, TCAF2, RIT1, BCR, BRAF, ETNPPL, ATP9B, CYP3A43, TMSB4X, PGAM5, CECR2, CXCR2, UBE2W, CFB, PENK, SNX27, RANBP2, OR4F17, IFT80, ADAMTSL3, EVI2A, KRT13, HELZ2, TECPR1, GNG10, IFRD1, MAGED1, OAS3, SPIRE2, BAG1, ATP1A3, STAG2, HYLS1, RGS2, ZNF548, INAFM1, BOK, RNF31, ENSA, DISP2, PLEKHA1, KIAA1328, SAMD12, KCNE4, STK4, CACNA2D3, METTL2A, SYNPO2L, SAG, TMEM52, LAPTM4A, PIGN, FABP5, ASAH1, RHBDD3, CXCL8, ACOT9, MUC2, FFAR3, CBL, VNN1, NINJ2, CTNNA2, CREB5, SULF1, DUSP6, USP18, COL9A2, HOXB13, NTNG1, STS, PAPOLA, LRP6, NHERF4, ZNF616, LOC102724159, LRP4, ESCO2, ARF4, ABCC9, FAM219A, TRIM56, ZNF599, SPINK1, MYCBPAP, FNDC3A, NFE2, SPP1, INTS1, STARD8, CDC42, HYAL1, ZMYND8, TNFSF8, CSF3, RAB1A, ACTR2, ADGRE3, TTYH1, YBX1, NAMPT, COG8, ATP6V1D, ERBIN, PICALM, ABHD12B, NKAP, TCP11L1, ANKRD34A, UNC13D, TLE1, HBP1, C4orf36, B3GALT5, MAPRE1, PDLIM2, RAB8B, CPT1C, DDIT4, CDAN1, RNF141, GPR132, GRM2, KCNS1, SLC68A1, SYT8, ARHGAP44, SCAND3, ZNF213, UBXN2B, PTPN12, IL17RA, ZNF66, PLCD3, NFKBIL1, TRIM14, CLEC4A, ITPKC, SLC27A3, AFTPH, BCL2A1, RB1CC1, MDGA2, SAMD14, SCN3B, JMJD1C, CSDE1, KMT2C, SLC26A4, TLR6, DEFB115, CLEC4G, ZNF264, PARP15, ZNF580, PPP2R2C, ZNF354B, SCAI, TBPL2, DEPDC4, BMP7, ARPC5, GRB7, ACHE, FGF8, KBTBD2, VSTM4, ZSWIM6, TAF13, MMP3, YY1, SATL1, TNFRSF25, FKBP8, PRKD2, KATNBL1, NAV3, MLST8, PLXDC2, ABCA2, OSTF1, GABRG2, NBPF19, LARGE1, SDCBP, PPP2R1A, PIF1, FNDC11, STMN3, TLR4, CERCAM, RNF207, COQ10B, MBTPS2, UGT1A6, MLPH, VPS26A, USP32, ENO3, POU6F2, GOLGA7, SMG7, KSR1, RNASEH1, IFNL1, PREPL, PIAS1, VPS8, LITAFD, FBXL17, POLE, PIGL, HPSE, TMEM212, IFNL2, GDNF, TP63, ZNF85, MPST, IRGQ, SLC17A5, ADGRV1, OASL, LTC4S, CASP5, AOPEP, GPRC5C, CCDC9, RAB32, DMRT2, NEO1, RAD21, C9orf152, CKLF, TGFBR1, SECISBP2L, ZNF707, CNKSR3, PCDH7, NTNG2, PRKCZ, NSMAF, ROGDI, SPEG, LGI1, LTBR, PON3, BRCA1, SLC4A3, CR1, NR2F1, TARS3, DAAM2, HMCN2, CLEC12A, ZNF75D, SUCNR1, GEMIN2, GIPC1, PURB, CDH12, CYSLTR1, DMGDH, MYO1C, ALDH3A1, USP15, KCNG1, CCDC51, ATP6V1A, IL17RD, NFE2L2, COL1A1, SWT1, PRSS36, EVPL, ISG15, CHMP1A, GPALPP1, PPM1A, UGT8, WRAP53, NGFR, MAPK14, BLNK, TRIM33, H3-3A, RNFT2, BLOC1S6, RAP1A, PLCXD3, COX6B2, TMCO5A, RAD51C, HYCC2, TNFRSF10D, EPDR1, TRAF2, ZNF281, ZFTA, BMP2K, HAPSTR1, CAMK2A, EFCAB3, CHST12, CEP170, IGSF3, IRS1, NPIPA1, DNAJC25-GNG10, SYNE2, RGS3, BLK, SRSF12, ZSCAN18, MVB12B, TMPRSS2, INTS6, MYL12B, ANKRD30BL, BCS1L, FCGR3B, RHEB, PTPRN2, RUNX1T1, DUOXA2, CEP63, PARP10, TM9SF3, CAPN7, UVRAG, EXOC3L1, GNG5, TRPC1, SH3GLB1, PRKCB, CCNL1, ACAP2, FOXP1, GSDMD, USF3, SLC38A2, TPRN, NHERF1, BROX, TMCC1, MAD2L1, RPS16, RRAGD, NT5M, MBOAT2, PCSK5, ANO7, GP2, CLEC1B, TAF1C, TMEM135, STX7, AFF2, IKZF3, SIPA1L3, TULP1, PML, ATP6V1E1, PPP1R12A, SLC15A1, DHX58, NOP10, GBE1, PCYT1B, KPNA5, ERBB4, CEPT1, LTA4H, AIRIM, MTG2, CYB561A3, TSPAN32, FSIP2, MTCL1, HADHB, JAKMIP3, RNASE10, CX3CL1, RNF13, NFIX, GPCPD1, MYRF, ARHGAP23, CLEC7A, C11orf71, FRK, ATP6V1C1, LRRK1, STK33, KIAA1755, CYTIP, GJD4, SEPTIN5, KAT6A, STX6, CSGALNACT2, CHFR, ADAM12, OR1A1, ZC3H11D, SHOC2, DMXL2, SYNGAP1, PTRH1, AHCTF1, NRXN3, CERS3, OR52I1, FBN2, SLC35D4, IGSF1, ADIPOR1, AIF1L, RND1, A1BG, FAM135B, ATOH8, TCAF1, STOML1, RPS4Y1, ZNF829, LRTM1, SH3BGRL, IFI35, ATP13A2, STAT2, EPB41L4A, MTHFS, FCHSD2, YY1AP1, BLOC1S4, ZDHHC21, PPM1K, CSNK1E, PCBP1, PPEF2, DNAJA3, LIMS1, TOB2, CEP164, SEMA5A, SEMA3D, BCAN, S100A8, DDX3Y, HHLA1, NLRC5, FBXL5, TNK2, SPON2, FUT2, ZNF444, CAPN5, NDST2, RAPGEF5, ECM1, CFHR2, SLC12A5, TMEM107, NUP42, YPEL5, SKIL, FBXL13, NUPR1, ANKHD1-EIF4EBP3, MOCOS, GNA13, HECTD4, EIF4E1B, LAMTOR3, ZNF750, HBA2, ZNF544

Column: 41467_2021_25040_MOESM10_ESM.xlsx-S8b_Bacterial_vs_COVID-Name
Caption: performed secondary analyses comparing the differential gene expression in COVID-ARDS without co-infections (n = **8**)  Supplementary Data 8
Genes (533): ARLN, UCP2, CAMP, EPSTI1, SPATA13, LRRK2, FCGR3B, PPP2R3B, PYGL, RAB37, RRN3, ARG1, MTF1, SMAP2, FCHSD2, PI4K2A, ECHDC3, FOXP2, C1orf162, LMNB1, ATF3, RGL1, TMX4, SYNE1, MPPE1, COA6, GPX4, EID2B, TNFRSF10B, PXYLP1, SPINK1, INPP5D, SORBS3, ATP6V1F, MGAM, CXCR1, CKAP4, TMEM154, HMGB2, CEACAM4, CDA, KY, ANO10, ATP11B, IGSF6, NIBAN1, SIAE, NFE2, PRDM5, STAT5B, METTL9, JPT1, FLOT2, LY6E, ANKS1A, HSD17B11, CHP2, GPR27, MMP25, TLK1, A2M, CD177, ELOVL5, OAS1, IFITM2, KIF21B, CXCR2, CFD, IL1RN, ADGRV1, SET, UQCRC2, CDC42, DPP7, PCM1, ADA2, PIGX, RGL4, PARP12, GADD45A, SKAP2, RAB33A, MYO1E, TKT, MCEMP1, TNFAIP3, SLC40A1, CYP27A1, ATP2A2, FGD4, ACP5, OAZ2, C19orf38, IFI27, PRKAA1, CDH17, TMEM158, FPR1, BTG2, GYG1, DOCK8, GPR141, ZNF106, IGF1R, PLEKHA2, PHC1, PGM1, PPP4R1, DGKD, OSBPL9, TNS3, AREL1, ACAP1, NARF, PLAC8, LST1, GALNT3, RNF44, PRKAR1A, PGLYRP1, DUSP10, NTRK3, PRR13, LDHA, GM2A, CCND3, VPS37B, PCSK5, ADM, MEGF9, PLEK, FNIP2, MANSC1, DAAM2, SP140L, RETN, FCAR, CYFIP1, MSL3, ACP3, DENND2D, ICAM3, SLC23A2, IFI44, RNASET2, SGTB, EFR3A, ROGDI, PTGS2, SPTBN1, CAB39, CCDC91, CHMP2A, PDPK1, RGS3, APBB1IP, GMFG, S100A8, CCL2, TNFRSF10C, ZFP36, EGR1, RPS28, RSAD2, DAB2, OLAH, CD109, CSTA, DHRS7, IRAG1, JAKMIP2, DTNB, CEP19, DUSP4, RNF167, GPR84, RILPL2, TYROBP, HPSE, CLDN10, JADE1, ALOX5, ACTB, PADI2, GPSM3, PLAAT4, SUPT6H, SRPK2, G0S2, FABP5, LIPN, KLHDC8B, MAPRE1, ADD3, FLI1, ACOD1, CMPK2, CRISPLD2, CNTNAP3, SLC17A5, LAT2, AOAH, S100A12, GPNMB, RNF10, SDC2, CES1, TESC, TES, RCSD1, ATM, TXNRD1, HP, TGFA, PPP1R15A, MGAM2, SELPLG, SSH2, SULT1A1, TERF2IP, CPNE5, MPZL3, ZCCHC2, RUBCNL, TSPAN2, TLR4, CINP, MYOF, MAML3, NUP98, NIBAN2, JUNB, RGS18, ARHGDIB, TSNAX, SEC62, TMT1B, RIMKLB, MPZL1, FRMD4B, TGFBR2, AQP9, PLBD2, MYL6, NFKBIZ, DCUN1D3, DDX24, ZFYVE26, GCA, PHC2, NDEL1, IPCEF1, DACH1, CDADC1, MAEA, R3HDM4, IL1R2, MYH9, GNPTAB, VRK1, CCNJL, EGR3, PADI4, SPP1, HPGD, ADAT1, MAPK14, REPS2, JAML, DAPK2, SLC16A10, SAMSN1, AGTPBP1, LTB4R, RBP7, KIAA0040, TGFBI, IL10, CIRSR, FADS3, CST7, GPR132, PDP1, MAP2K6, SLCO4C1, RTF2, HK3, PLAUR, TPR, ITPRID1, LIPA, ANXA3, TRO, IFI44L, IKBIP, SUCNR1, LHFPL2, AHR, EIF4A3, TTYH3, IL18R1, VAPA, CNN2, FCRL1, FBXW2, CEBPD, HAUS4, SMTNL1, FUT7, MCTP2, RPS6KA5, COL4A2, SDS, TUBA4A, STAU2, IDI1, PLBD1, ARHGAP21, SORL1, NFIL3, NR1H3, BIN2, AHNAK, KLF7, CDKN2D, CMTM2, GNB2, IFI6, BASP1, CAP1, HES1, TRIO, NDUFB1, MAP2K3, CDR2, RAB3D, OSM, SLC12A5, PNPLA8, LILRA5, C5AR1, OAS3, IMPA2, RIPOR2, CAB39L, LYRM7, SELL, APMAP, PROK2, ENTPD1, AREG, SYAP1, SERINC5, RAB27A, TSC22D1, EMB, S100A9, S100A6, FYB2, TMEM71, SERPINB1, MAP4K3, TPM4, CPPED1, MLKL, UBE2F, LMNA, CD9, PPP4R2, ERN1, INO80C, CASP4, PFKFB2, SNRNP200, ERGIC1, ALPL, RP1L1, RGS2, CREG1, AKR1A1, PRKDC, ABCA2, RALB, HEBP1, NHSL2, TAGLN2, ALOX15, SCGB1A1, DR1, CNTNAP3B, PDXDC1, SULT1B1, MARCHF5, ETS2, PRDX1, LAMTOR5, CD84, LPGAT1, AGFG1, RALBP1, PER3, SH3KBP1, WDR74, PLA2G7, FAM177A1, EHD1, ZNF467, MEFV, FOLR3, ACOX1, PGK1, MNDA, LGMN, PFN1, OSBPL6, PPP3CA, BORCS5, MS4A6A, DDIT4, GRB10, CCL20, LAMB3, APOBEC3A, THOC5, SMARCB1, TSPAN17, KCNE1, PCTP, ENO3, P2RX7, FAM20A, CAT, HAP1, RGS14, CORO1A, PECAM1, ARHGAP15, MME, CFL1, LGALS3, MTARC1, COTL1, MXD3, ITPRIP, FPR2, CDCP1, MYLK, PCID2, NME8, RTN3, S100A11, TRIM33, FCN1, MMP9, SPSB1, AP3B2, ADAM19, VPS13D, DUSP1, IL1B, FAM20C, CTSB, NCF4, PAM, MSN, DPY19L3, TMEM120A, P2RY13, CCPG1, HSDL2, ST6GALNAC3, SRF, SLC37A3, NR4A3, ALDH2, CAPN2, DYSF, DYNC1H1, RBMS1, TRIM27, CTSL, SIGLEC10, PLP2, USP10, NLRP12, CD93, ARL4C, RNF144B, EXOC6, DUSP2, SORT1, EMP1, ACTG1, NLRP3, M6PR, PRF1, GPAT3, CTR9, ZNF250, ARHGEF40, VAT1, S100A4, SEMA3C, TRPM7, CD55, SCGB3A2, NLN, BMX, RGCC, CA4, F5, CD22, AIF1, FKBP5, ST14, LMTK1, AGAP2, CHD1, LIN7A, NQO2, TM4SF19, IL16, VNN2, IL18RAP, TNF, CD37, UAP1L1, SIGLEC1, IL1RAP, LTB, NMNAT3, NIN, SERPINA1

Column: 41467_2021_25040_MOESM10_ESM.xlsx-S8b_Bacterial_vs_COVID-ENSEMBL_ID
Caption: performed secondary analyses comparing the differential gene expression in COVID-ARDS without co-infections (n = **8**)  Supplementary Data 8
Genes (535): CREG1, HK3, TNS3, BMX, PLAAT4, FGD4, CRISPLD2, LGMN, CTSL, CAMP, KIAA0040, AKR1A1, ALOX5, RGS3, PARP12, DPP7, RSAD2, PHC1, RAB37, ST14, EID2B, CIRSR, FAM20A, R3HDM4, OSBPL9, TMEM71, CNTNAP3, CAPN2, SUCNR1, IFI44L, TXNRD1, IL18R1, NQO2, RNF167, NFIL3, NR4A3, IL16, COTL1, SCGB1A1, ABCA2, CHP2, IPCEF1, GPX4, LRRK2, ST6GALNAC3, NUP98, TERF2IP, HMGB2, ROGDI, DAAM2, RIMKLB, FCHSD2, NFE2, JAKMIP2, MAPK14, ECHDC3, CCPG1, TRPM7, MXD3, ITPRIP, COA6, NTRK3, RALBP1, FPR1, FRMD4B, ADGRV1, SH3KBP1, MAPRE1, DOCK8, RAB3D, COL4A2, RCSD1, ARHGEF40, PDPK1, MPPE1, IDI1, DGKD, CTSB, PGLYRP1, ACTB, RGCC, PIGX, TLR4, HSD17B11, SIGLEC1, SERINC5, SMARCB1, RGS2, KCNE1, ALOX15, LY6E, CCND3, SPINK1, ETS2, LAMTOR5, PLEKHA2, MARCHF5, MME, PLEK, CAB39, TMT1B, GYG1, SP140L, GPR132, TGFBR2, TSPAN2, FBXW2, PADI4, MAEA, MPZL3, PRKAA1, DUSP4, SEMA3C, PRDX1, OLAH, FKBP5, MMP25, CYFIP1, TLK1, RGS14, LIPN, KY, PPP3CA, TPR, ZCCHC2, USP10, AQP9, P2RY13, NR1H3, PYGL, MMP9, SLC16A10, MSL3, ALDH2, MCTP2, SORT1, NIBAN1, PECAM1, CEACAM4, IFITM2, MTF1, SKAP2, NLRP12, PI4K2A, PCSK5, GADD45A, MGAM2, CDR2, HPGD, GM2A, NHSL2, ADM, BTG2, SRF, C19orf38, JAML, TKT, PXYLP1, APBB1IP, RGL1, VPS37B, CD84, LTB4R, NIN, SNRNP200, CA4, JADE1, FABP5, INO80C, GPAT3, STAU2, CEBPD, VPS13D, EIF4A3, LAT2, TRIM33, RALB, TUBA4A, EXOC6, MYLK, PRKAR1A, HES1, ATF3, PGK1, CXCR2, NDEL1, ITPRID1, S100A12, PLAC8, CHD1, OAS1, CDH17, GALNT3, WDR74, M6PR, KLHDC8B, FLOT2, HSDL2, AHR, NMNAT3, SLC23A2, CDKN2D, LOC400499, DDX24, GCA, CINP, ACOX1, EHD1, SEC62, PHC2, GRB10, TMX4, CES1, VNN2, ZNF467, UCP2, ZFP36, DUSP10, RPS28, ICAM3, PPP2R3B, HEBP1, EMB, SCGB3A2, DCUN1D3, DENND2D, CST7, G0S2, CASP4, AOAH, ACAP1, TGFBI, KLF7, ANO10, RETN, NIBAN2, RNF44, CDC42, CD9, IL1RAP, A2M, HAP1, MLKL, TESC, SERPINA1, RPS6KA5, CDCP1, PLAUR, TRIO, TSNAX, TAGLN2, SORBS3, FCN1, ACP5, ENTPD1, PLBD1, SLC37A3, SYAP1, VAPA, ADD3, NME8, CD93, CDA, SLC17A5, CD37, DUSP2, SPP1, SPATA13, REPS2, TRIM27, SDS, EMP1, IFI27, ANKS1A, LGALS3, RNF10, PLBD2, CHMP2A, LMNA, GPR27, AIF1, LIPA, PTGS2, CCNJL, CAT, RTF2, OAS3, LHFPL2, GPNMB, TPM4, TNF, PRKDC, CMPK2, GMFG, AREL1, JPT1, F5, MAP4K3, VAT1, AGFG1, PCM1, SIGLEC10, HPSE, CAP1, CCL20, FCRL1, DYSF, LILRA5, MYL6, DACH1, PRDM5, ADA2, UQCRC2, DYNC1H1, INPP5D, CFL1, CDADC1, LTB, IFI44, TMEM158, TYROBP, CLDN10, S100A8, TNFRSF10C, FUT7, RAB27A, S100A11, MPZL1, SELL, MNDA, GPSM3, LMNB1, GNPTAB, GPR84, SLC12A5, SGTB, IL10, LMTK1, TES, MEGF9, PADI2, ELOVL5, MCEMP1, GNB2, GPR141, DPY19L3, CTR9, RTN3, FAM177A1, CEP19, EGR1, NDUFB1, SRPK2, APOBEC3A, PCID2, SULT1A1, CAB39L, RBP7, PRR13, NLRP3, CXCR1, IKBIP, S100A9, AHNAK, CD55, METTL9, SYNE1, ACTG1, PCTP, SDC2, ACOD1, OAZ2, SET, EPSTI1, DR1, FCGR3B, TTYH3, ARHGDIB, PPP4R1, BORCS5, AGAP2, DUSP1, TRO, RP1L1, STAT5B, MANSC1, APMAP, S100A4, ATM, IGF1R, ADAM19, CKAP4, IL1R2, CCL2, SUPT6H, CMTM2, ACP3, CFD, ADAT1, RGS18, P2RX7, ERGIC1, PPP4R2, LIN7A, FYB2, ARHGAP21, SMAP2, PNPLA8, TNFRSF10B, TM4SF19, TMEM154, DAPK2, SLC40A1, TSC22D1, ENO3, BIN2, PDXDC1, CNN2, CD109, RRN3, CPNE5, LAMB3, SAMSN1, OSM, ANXA3, IFI6, MAML3, FAM20C, MGAM, PER3, PLA2G7, ARG1, UBE2F, OSBPL6, DHRS7, SELPLG, DDIT4, LYRM7, THOC5, ARL4C, CYP27A1, SSH2, MAP2K6, PRF1, SPTBN1, HAUS4, RBMS1, CD177, MAP2K3, NCF4, JUNB, SLCO4C1, VRK1, TNFAIP3, CNTNAP3B, SERPINB1, CPPED1, SPSB1, LST1, FPR2, IGSF6, S100A6, RILPL2, PFKFB2, CCDC91, ZNF250, FADS3, IL1RN, ZNF106, NFKBIZ, PAM, DTNB, IRAG1, AP3B2, NARF, ERN1, MEFV, C1orf162, CSTA, RAB33A, FNIP2, EFR3A, IMPA2, ARHGAP15, PDP1, IL18RAP, SIAE, LDHA, AGTPBP1, ZNG1C, MYO1E, ZFYVE26, BASP1, SORL1, FCAR, C5AR1, RNASET2, TGFA, SMTNL1, PROK2, LPGAT1, EGR3, PFN1, PLP2, RIPOR2, FLI1, ATP11B, RUBCNL, SULT1B1, ATP2A2, RGL4, FOLR3, ALPL, ARLN, FOXP2, PGM1, MS4A6A, CD22, TMEM120A, MTARC1, KIF21B, UAP1L1, MSN, MYOF, CORO1A, PPP1R15A, IL1B, RNF144B, ATP6V1F, NLN, HP, DAB2, MYH9, AREG, TSPAN17

Column: 41467_2021_25040_MOESM12_ESM.xlsx-S10a_Viral_vs_COVID-ARDS-Upstream_regulator
Caption: patients with COVID-19 versus those with other viral LRTI (Fig. 3d and Supplementary Data **10**)  Supplementary Data 10
Genes (27): IFNA5, OSM, IFNA4, IFNA16, IFNA14, IFNA8, EPO, IFNA7, CD40LG, WNT5A, IL5, MIF, THPO, IL27, IFNA10, CSF2, IFNE, IFNA21, IFNA6, IFNL1, PRL, IL33, IFNB1, IL4, CCL5, IFNL4, IFNA2

Column: 41467_2021_25040_MOESM12_ESM.xlsx-S10b_-_Bacterial_vs_COVID-ARDS-Upstream_regulator
Caption: patients with COVID-19 versus those with other viral LRTI (Fig. 3d and Supplementary Data **10**)  Supplementary Data 10
Genes (33): IFNA2, TNF, CSF2, CXCL12, IL3, LTA, WNT1, TNFSF11, PRL, IL22, TNFSF10, IL1A, CXCL10, IL1B, IFNB1, IL24, CX3CL1, IL6, MIF, IFNL1, IL33, IL17C, IL5, IL17A, TNFSF12, OSM, NAMPT, IL10, CD40LG, IL36A, CCL2, IL25, IL1RN

Column: 41467_2021_25040_MOESM6_ESM.xlsx-S4a_COVID-ARDS_vs_Other-ARDS-Upstream_regulator
Caption: to both Other-ARDS and No-ARDS groups (Fig. 1b, Fig. 1c, Supplementary Data 3 and **4**)  Supplementary Data 4
Genes (8): IFNG, CNTF, PTEN, IL10, EPO, IL15, PIK3CG, WNT5A

Column: 41467_2021_25040_MOESM6_ESM.xlsx-S4b_COVID-ARDS_vs_No-ARDS-Upstream_regulator
Caption: to both Other-ARDS and No-ARDS groups (Fig. 1b, Fig. 1c, Supplementary Data 3 and **4**)  Supplementary Data 4
Genes (31): IFNB1, CCL5, IFNG, IFNL3, IL18, IL21, IL32, IL27, PF4, PRL, TNF, CX3CL1, IL15, IL4, IFNE, IL3, IL1RN, IL1B, CSF2, CD40LG, IL6, IFNA2, IL7, IFNL4, WNT5A, IFNL1, PIK3CG, IFNA4, CSF1, IFNK, OSM
